Paper: PMC12322282
Gene lists read by software from the paper's tables and supplementary files (Rummagene). Names were converted to human gene symbols, whatever the organism studied; row order is not kept.

Column: 41467_2025_61597_MOESM1_ESM.pdf-0-Unnamed_2
Genes (82): GPR75 KIAA1217 QSER1 MYO19 LRP6 NOCT ZNF519 POP1 WDR43 EIF4G2 PRPF38A RFC5 MMAB DNMT3A NEDD1 NUMBL NCAPG2 FOXRED1 DNAJC2 RRP15 ANLN BEST3 RNASEH1 UTP6 CYP27C1 GRB10 CDK5RAP2 TRMT11 TUBGCP4 TMEM120B STAMBP C1orf21 MRPS25 E2F8 BIRC5 STK38L FABP5 ENY2 ANAPC7 WDR12 AIF1L RRP1B HMGXB4 LDHA CSNK1E EXO1 ENAH DONSON FAM180A PRELID3A BRSK1 PHF14 HUS1 DENR LDLRAD3 RANBP17 PRKRA THOC5 KNSTRN ILF3 TIMM8A DTD1 PCNT GJB2 DDX55 ORC1 TET3 PUS7 YES1 BRIP1 ABCB9 WDR5 EMP2 ABTB2 DTNB EZH2 CMAS KIF18A RALA GPATCH4 POLA1 GMPS

Column: 41467_2025_61597_MOESM1_ESM.pdf-1-Unnamed_1
Genes (36): LAX1 CD1C RAB33A FUCA1 KMO GRIA4 TBC1D9 RNASET2 MACROD2 DNAJB9 TMEM243 SIGLEC10 SELL CYLD AGMAT SCIMP RHOH CD27 BTK PPP1R16B GPR82 NCR3 IL10RA CCR4 P2RY10 SASH3 TSPAN4 ITGAL LHFPL4 CD53 SIT1 RAB30 IKZF3 CYBA IL21 P2RY14

Column: 41467_2025_61597_MOESM7_ESM.xlsx-SD5-4-Supplementary_Data_5-4_Fold_change_of_expression_in_KDM5B-KD_cells
Genes (758): MRAP RPL29 SEL1L MEAF6 MRPL19 CLINT1 GTF3C6 HCFC1R1 LARP6 TNFAIP1 NCOA6 KCTD2 HMGN2 MFGE8 ARHGAP12 MMP24 SYCE2 NUDCD2 REST EEF1A2 APP GPS2 KRCC1 KPNA2 DIS3L PPP1R18 CIITA EGR1 RCC2 DAZAP2 BBIP1 GDF9 UNC45A C10orf105 H2AX TCP11L1 HSPH1 ZCWPW1 LBHD1 ERN2 OPTN SHANK3 MKRN1 PES1 SAPCD2 PTRH2 VRK1 NPNT KLC1 FUS ZNF581 GRK6 TRAPPC2 TKFC WDR18 KMT2E CFAP92 ESRP1 ACO2 IDH3A GPN3 AP2S1 MAP3K15 UQCRC1 RBM3 HMG20B PCSK2 TONSL GTF3C3 PSMA7 ARRB1 CRELD1 KLHL21 PHYKPL CLIP2 ANKLE2 MATCAP2 RUFY2 RPL39 FAM149B1 CLUH MTRR CFAP57 PLEK SEMA4D RSPH9 DAZAP1 TKT NXN GARIN5A NKIRAS2 NAP1L1 MYO19 ENTPD5 PA2G4 UBE2C PSMC4 RELB ATXN2L CYREN GSTP1 TMEM200C CDH23 TOMM40 TPT1 MNMIP1 RABEP1 LPCAT3 SYCP3 FOS WDR55 RYBP NRDE2 PARD3B ECE1 EIF5A ORMDL3 ACTB ATP2B4 UBE2M AHNAK ATF4 WDR54 ADM2 NOL6 UHRF1 CDC25B VARS1 PARP14 RGS3 CCNA2 EXOSC9 POTEE MYO9B TBL3 HNRNPU ENOSF1 SPTAN1 TRIM59 ENO1 CHADL RAD9A MMP14 ASS1 TK1 HSD17B6 ADCY3 LAMC2 SLC39A9 ST13 HMGB3 MCRIP2 L3MBTL2 RAB11FIP1 ZNHIT3 SLC25A1 KRTAP5-2 EMG1 PLXNB2 KLHDC7B KCNC3 GADD45B TRPA1 GOLGA4 B3GALNT2 THAP3 DERL2 LHFPL5 RNASEH2C HEATR4 LIG1 PYROXD1 HDAC7 PRELID1 MAP4 LTBP1 FZD7 POLG NUDC PIH1D1 TNRC6C KLHL6 RABGEF1 HNRNPL MATCAP1 ALYREF SRR SLC38A2 SRSF2 SLK ZFP36 BICDL2 TMEM39A INCA1 TBCE MLX NDUFV1 BMERB1 EIF1 NFE2L1 FXYD5 KLRG2 LIMK2 IFFO2 ARHGEF2 BBS1 EOLA1 FBLN5 GAB2 SUV39H2 JPT1 COA1 SLC39A11 VEGFA SLC9B1 LSMEM2 LAMB1 JAM3 NR2C2 FN1 CENPL PSAP RBM25 LIPE RPS26 PSMB3 DNAJB2 LRRC41 PDZD7 VKORC1 FTSJ3 NEO1 ATAD3A ACVR2A TACC3 ZFAND3 PMCH CD44 CIMIP2A LPIN2 CARS1 DRAP1 XPOT CXorf58 SNX32 IFRD2 ANAPC10 LYST ENO3 MIF4GD HTRA2 ZNF277 ABCA1 TALDO1 PMPCA ZWINT P4HA3 ZBTB25 LAMP3 PRORP MRPL12 BBS2 RANBP1 BRICD5 EIF4H LRRK2 MUTYH MARF1 CEBPG HSPA8 GABPA IRF2BP2 NUDT19 C11orf98 OXA1L LRRC37A2 SPDYA IRF6 PHACTR4 B3GAT2 BUD23 IGFBP7 ERCC1 HNRNPM ATP5MC3 NEDD4L SLA2 CENPN CFAP157 PHGDH TESC AFAP1 SNRNP35 LAMB3 MFSD11 MAP2K3 NINJ1 CSNK1D ATP5MF SSC5D AARS1 NDUFA6 HIRIP3 COPB2 CCDC88C IFIH1 GLIPR1 PTGES3 CHAC1 MCM7 DPEP1 APBB3 PC PRPF4 PMEL SPAG17 RARA BAMBI SPATA21 LTBR SLC12A6 TBC1D2B CD320 PCDH1 SETD2 RPS6KB2 ITPR1 PRPF39 NEURL1B NR2C2AP CCDC124 ACAT2 COL6A2 MYCL PHF3 REPIN1 MAT2A RRP7A TUT7 HOXB9 DIS3 GDPGP1 HIVEP2 SRM DNASE1 SETD5 DNASE2 COL6A1 ERMAP CD37 TRIM14 NUP62 TBPL1 RPL13 TRABD2A UVRAG VPS9D1 TCP1 QTGAL DALRD3 ATG9B KMT2A JMJD8 MALSU1 E4F1 TNS1 EIF4A2 TP53BP2 PAICS ATP5PB AP1S1 LCTL GATC ABRAXAS1 ATF3 COL18A1 ATP6V1G2 TATDN1 KDM6B GAPDHS SNRNP25 SSB PFN1 TUBB6 C14orf39 GTF2IRD1 FBXO11 PPP1R14B ELOB XPC GJA4 RPAIN CFL1 ATP8B2 CCL5 ANAPC11 TBCB STC2 NGFR SOX2 IRF1 LAS1L TMEM120B DYM E2F5 SH3BP4 DDX46 PTPRF HMGN1 SUPT20H HIF1AN NDUFB7 ACSM3 PABPC4 CDC20 CCDC107 PRMT1 CNP MRPS12 BTG1 TCF20 SAMD11 SIVA1 GFPT1 BCL2L11 TRAF3IP2 PRNP ARHGEF3 EIF3B CRLF1 VCAM1 IGBP1 POLR3G ULK4 ENOPH1 TUBB4B PKN3 DDX17 JSRP1 EFHD2 CEPT1 TACC2 TIMM17B GBP4 PNRC1 MT-ND4 C9orf43 SYNPO MID1IP1 EIF5AL1 MCM5 NDUFB10 GRAMD1A PSMD3 ANLN NHP2 TTI2 WASHC2A TYW1 DSP GCDH WNT5A SRSF7 CEBPZOS CLDN18 MXD3 DLGAP4 LSM4 CLHC1 PRDX1 ALG1 MYL5 RAC1 FOXN1 H2AJ MTIF3 DDTL TRIB3 LRRC27 DENND4C DDB1 CDC25A TCEA1 TUBGCP2 ATP5ME POLE3 GADD45A HSPA5 LGALS8 INO80E ALX3 RIPK2 TMEM132A SGF29 OR7C1 MCM3 TUBA1B AGBL5 CEBPB KLHL24 EEF2 CYP2S1 FOXK1 CIRBP NAA15 RAD1 NCOR2 DNAAF19 MRPS34 SLC1A4 NDUFS6 ZBTB38 TATDN2 PRCD CUTA PGBD5 TCTN1 TIMM9 TRIM4 XBP1 MIF DMKN CYBA CLBA1 TSR1 DUSP10 TRIM8 ZBTB10 CCDC91 GPI TSPEAR CHD2 CHLSN FHAD1 INTS11 GLRX5 CAMLG BRAF HERPUD1 ITPA DCAF13 DCLRE1C HMGB1 MMACHC APRT ZNF394 TSPAN31 SQSTM1 SULF2 DDIT4 TAF5 UNC5B BRAP SNF8 ARHGAP45 GAPVD1 ABCG1 CPSF6 ADGRE1 SNRPF TMEM80 ZBTB45 SYVN1 GNS PPARA COPG2 DIPK1B DNAJC17 CDK16 MCM2 VEZF1 BCAT2 TSC22D1 PSMC3 DEPP1 AKNA GOLIM4 AURKAIP1 PCNX1 HPS5 DUSP5 EEF2KMT ZNF318 RRM2B HNRNPD FSCN1 PAQR3 FH IL17D IPPK SDR39U1 IFT80 PABPC1 RRP12 ATP5F1D NFATC2 TROAP ZNF197 SNRPB KANTR SOX15 TTLL12 RNF126 XYLT1 PPIL2 C22orf23 LCORL SEMA7A TUBB DLD BACH1 C6orf89 TMA7 LAMA3 HMGB2 SYT7 PSMD2 TPP1 ASH2L TENM2 GOLGB1 ADGRF3 EGFR COX5B EPB41 FURIN MACO1 EBNA1BP2 HNRNPAB NFIL3 RETREG3 DTX2 CCNG1 CYCS SPDYE3 TRIM25 SESN2 SLC3A2 C3 SPAG9 REC8 TPM3 RBCK1 ATG4D NR1D2 MFSD12 SNRNP70 CCNF GDF15 TBC1D9 PRR33 WARS1 MRPL23 LDHA FOXE1 NCR3LG1 CCDC106 ARL10 NOTCH1 ST7L MED22 LYSMD4 SCYL3 S1PR3 SDK1 PSMD1 MED9 MYLIP PSMC5 CCDC159 YPEL3 SRP14 SORL1 ACTMAP DCAF6 FARSA IFRD1 OTUD4 CGREF1 EVA1B MYBL2 DOC2A JUND POLR3H PPP1R15A C1orf35 KCNMB3 NR1I3 TMEM11 C1orf122 HADHA ITFG2 RPS18 CDKN2C MYOF SYK ANO3 NME1 KTN1 JUN IFT172 LYAR HDGF IRF5 CBX3 INTS8 NSD3 PTPRS SPRYD4 PSMB2 LRRC75A NCAPD2 RMND5B UBE2S TIMM50 GRAMD1B CCDC86 NOLC1 BUB1 MTUS2 DUSP1 CYSTM1 EME1 ZNF467 EGLN1 ZNF771 PAQR4 BIRC5 SNAP47 EN2 RFC2 MT-CO1 RMC1 CBX4 LRRC37A TUBA1C WDFY4 OR2I1 ADAM15 NIBAN1 DLEC1 IK GNPDA2 ZRANB1 CBX1 CALCOCO2 PERM1 KCND3 FANCD2OS ACSBG1 PSMD8 LRRC59 JAK1 RUVBL2 BCL2L12 MCM9 PLA2G6 ACOT7
